Source: Rummagene, which extracts columns of genes from supplementary tables. Genes are given as human symbols even where the study used another organism, and not in the table's order.

Genes (6): DIO2, F5, F7, F3, F2, ATP5PF
Column: curroncol-32-00685.nxml-Table_3-Unnamed_0

Paper: PMC12731887
